Paper: PMC13243500
Gene lists read by software from the paper's tables and supplementary files (Rummagene). Names were converted to human gene symbols, whatever the organism studied; row order is not kept.

Column: 41467_2026_71551_MOESM4_ESM.xlsx-Fig_3c-Gene_names
Genes (2344): AARS1, AATF, ABCB6, ABCC1, ABCD1, ABCD3, ABCE1, ABCF1, ABCF2, ABCF3, ABLIM1, ABRACL, ACAA2, ACACA, ACAD9, ACADM, ACADVL, ACAT1, ACAT2, ACBD3, ACLY, ACO1, ACO2, ACOT7, ACOT9, ACP1, ACSL3, ACSL4, ACTB, ACTBL2, ACTG1, ACTL6A, ACTN1, ACTN2, ACTN4, ACTR1A, ACTR2, ACTR3, ADAR, ADH5, ADK, ADNP, ADRM1, ADSL, ADSS2, AGFG1, AGPS, AGR2, AHCTF1, AHCY, AHNAK, AHNAK2, AHSA1, AIFM1, AIMP1, AIMP2, AIP, AK1, AK2, AK3, AK6, AKAP12, AKAP17A, AKAP8, AKAP8L, AKAP9, AKR1A1, AKR1B1, AKR1C2, AKR1C3, AKR1D1, AKT1S1, ALCAM, ALDH18A1, ALDH1B1, ALDH2, ALDH3A1, ALDH7A1, ALDH9A1, ALDOA, ALKBH5, ALPL, ALYREF, ANKZF1, ANLN, ANP32A, ANP32B, ANP32E, ANPEP, ANXA1, ANXA11, ANXA13, ANXA2, ANXA3, ANXA4, ANXA5, ANXA6, ANXA7, AP1M1, AP2A1, AP2B1, AP2M1, AP3B1, AP3D1, AP3S1, APEX1, API5, APMAP, APOL2, APOOL, APRT, AQR, ARAP1, ARCN1, ARF4, ARF5, ARFGAP1, ARFGAP2, ARFIP1, ARG1, ARGLU1, ARHGAP1, ARHGAP17, ARHGDIA, ARHGEF1, ARL3, ARL6IP4, ARL6IP5, ARMC1, ARMC6, ARMC9, ARPC1B, ARPC2, ARPC3, ARPC5, ARPC5L, ARPP19, ASCC1, ASNS, ASPH, ASS1, ATAD1, ATF1, ATG12, ATG16L1, ATG3, ATG5, ATIC, ATL3, ATOX1, ATP10A, ATP13A4, ATP1A1, ATP1B1, ATP1B3, ATP2A2, ATP2A3, ATP2B1, ATP2C1, ATP5F1A, ATP5F1B, ATP5F1C, ATP5F1D, ATP5IF1, ATP5ME, ATP5MG, ATP5MK, ATP5PB, ATP5PD, ATP5PF, ATP5PO, ATP6V1A, ATP6V1B2, ATP6V1D, ATP6V1E1, ATP6V1G1, ATXN10, ATXN2L, AUP1, B2M, BABAM2, BAG1, BAG2, BAG3, BANF1, BASP1, BAX, BAZ1B, BAZ2A, BBX, BCAP31, BCAS2, BCCIP, BCL2L13, BCLAF1, BID, BIN1, BLMH, BLVRB, BMS1, BOLA2, BOP1, BPNT2, BPTF, BRD3, BRD4, BRD7, BRD9, BRIX1, BROX, BSDC1, BSG, BST2, BTF3, BTF3L4, BUB1B, BUB3, BUD23, BUD31, BYSL, BZW1, BZW2, C19orf53, C1QBP, C1orf35, C8orf33, C9orf78, CACYBP, CAD, CALD1, CALML3, CALML5, CALR, CALU, CAND1, CANX, CAP1, CAPG, CAPN1, CAPN2, CAPNS1, CAPRIN1, CAPZA1, CAPZA2, CAPZB, CARHSP1, CARM1, CASP14, CASP8AP2, CAST, CAT, CAV1, CAVIN1, CAVIN3, CBFB, CBR1, CBR3, CBS, CBX1, CBX3, CBX5, CCAR1, CCAR2, CCDC124, CCDC22, CCDC43, CCDC47, CCDC71, CCDC86, CCDC88A, CCN1, CCNB1, CCT2, CCT3, CCT4, CCT5, CCT6A, CCT7, CCT8, CD2AP, CD2BP2, CD44, CD59, CD81, CD9, CD99, CDC23, CDC37, CDC42, CDC42EP4, CDC5L, CDC73, CDH13, CDH2, CDK1, CDK6, CDKN2A, CDKN2AIP, CDV3, CDYL, CEBPZ, CELF1, CENPV, CEP170, CEP43, CEP55, CERS2, CFL1, CFL2, CHCHD3, CHD1L, CHD3, CHD4, CHERP, CHLSN, CHMP2A, CHMP4A, CHMP4B, CHMP5, CHORDC1, CHRAC1, CHTOP, CIAPIN1, CIRBP, CISD1, CISD2, CIT, CKAP4, CKAP5, CKB, CLASP1, CLIC1, CLIC4, CLINT1, CLIP1, CLNS1A, CLPB, CLPP, CLPTM1, CLPTM1L, CLPX, CLTA, CLTB, CLTC, CLU, CMPK1, CNBP, CNDP2, CNN2, CNN3, CNNM1, CNOT1, CNOT12, CNOT3, CNP, CNPY2, CNPY4, COA3, COA4, COA6, COASY, COG3, COIL, COL5A1, COLGALT1, COMMD8, COMMD9, COMT, COPA, COPB1, COPB2, COPE, COPG1, COPS2, COPS3, COPS4, COPS5, COPS8, COPZ1, COQ9, CORO1B, CORO1C, COTL1, COX17, COX20, COX4I1, COX5A, COX5B, COX6B1, CPNE1, CPNE3, CPS1, CPSF1, CPSF4, CPSF6, CPSF7, CPT1A, CRABP2, CREB1, CRIP1, CRIP2, CRK, CRTAP, CRYZ, CS, CSDE1, CSPP1, CSRP1, CSRP2, CSTA, CSTB, CSTF1, CSTF3, CTBP2, CTCF, CTDSPL2, CTNNA1, CTNNA2, CTNNB1, CTNNBL1, CTNND1, CTPS1, CTSA, CTSB, CTSC, CTSD, CTSZ, CTTN, CUL2, CUL3, CUL4A, CUL4B, CYB5A, CYB5B, CYB5R3, CYC1, CYCS, CYRIB, DAB2, DAG1, DAP, DAP3, DARS1, DAZAP1, DBI, DBN1, DBNL, DCD, DCPH1, DCTN2, DCTN5, DCTPP1, DCUN1D1, DCUN1D5, DDB1, DDB2, DDI2, DDOST, DDRGK1, DDX1, DDX10, DDX17, DDX18, DDX19B, DDX20, DDX21, DDX23, DDX24, DDX27, DDX39A, DDX41, DDX42, DDX46, DDX47, DDX5, DDX50, DDX52, DDX54, DDX56, DDX6, DECR1, DEK, DENR, DERL2, DFFA, DHFR, DHX15, DHX30, DHX36, DHX37, DHX57, DHX8, DHX9, DIAPH1, DIDO1, DIMT1, DKC1, DLAT, DLD, DNAAF19, DNAAF5, DNAJA1, DNAJA2, DNAJA3, DNAJB1, DNAJB11, DNAJB4, DNAJC11, DNAJC19, DNAJC21, DNAJC7, DNAJC8, DNAJC9, DNM1, DNM1L, DNM2, DNMT1, DNTTIP2, DOCK1, DPCD, DPM1, DPP3, DPY30, DPYSL2, DPYSL3, DR1, DRG1, DSC1, DSG1, DSG2, DSP, DST, DSTN, DTD1, DTYMK, DUT, DYNC1H1, DYNC1I2, DYNC1LI1, DYNC1LI2, DYNLL1, DYNLRB1, DYNLT1, EBNA1BP2, ECD, ECE1, ECH1, ECHDC1, ECHS1, ECI2, EDC4, EDF1, EDIL3, EEA1, EEF1A2, EEF1B2, EEF1D, EEF1G, EEF2, EFTUD2, EGFR, EHD1, EHD2, EHD4, EHMT2, EIF1, EIF1B, EIF2A, EIF2AK2, EIF2B2, EIF2B4, EIF2S1, EIF2S2, EIF3A, EIF3B, EIF3D, EIF3E, EIF3G, EIF3H, EIF3I, EIF3J, EIF3K, EIF3L, EIF3M, EIF4A1, EIF4A3, EIF4B, EIF4E, EIF4EBP1, EIF4G1, EIF4G2, EIF4H, EIF5, EIF5B, EIF6, ELAC2, ELAVL1, ELOB, ELOC, ELOVL1, ELOVL5, EMC7, EMD, EMG1, ENAH, ENO1, ENO3, ENSA, ENY2, EPB41L2, EPHX1, EPN1, EPPK1, EPRS1, EPS15, EPS15L1, ERAL1, ERC1, ERGIC1, ERGIC3, ERH, ERICH1, ERLIN1, ERLIN2, ERO1A, ERP29, ERP44, ESD, ESYT1, ESYT2, ETF1, ETFA, ETFB, EWSR1, EXOC7, EXOSC10, EXOSC2, EXOSC3, EXOSC4, EXOSC6, EXOSC7, EXOSC8, EXOSC9, EZR, F13A1, FABP5, FADD, FADS1, FAF2, FAH, FAM107B, FAM120A, FAM162A, FAM50A, FAR1, FARSA, FARSB, FASN, FASTKD2, FAU, FBL, FBN1, FBXO30, FDPS, FDX1, FECH, FEN1, FERMT2, FGG, FH, FHL2, FHOD1, FIP1L1, FIS1, FKBP10, FKBP11, FKBP15, FKBP2, FKBP3, FKBP4, FKBP8, FLII, FLNA, FLNB, FLNC, FLOT1, FLOT2, FLYWCH2, FMNL1, FN3KRP, FOLR1, FOSL2, FSCN1, FTH1, FTO, FTSJ3, FUBP1, FUBP3, FUS, FXR1, FXR2, G3BP1, G3BP2, G6PD, GABPA, GADD45GIP1, GALNT1, GALNT2, GALNT7, GANAB, GAPDH, GAPVD1, GAR1, GART, GATAD2A, GATAD2B, GATD3, GBE1, GBF1, GCC2, GCLM, GCN1, GCSH, GDI1, GDI2, GEMIN5, GET3, GET4, GFM1, GFPT1, GFUS, GGCT, GIGYF2, GINS2, GINS3, GINS4, GIPC1, GLG1, GLMN, GLO1, GLOD4, GLRX3, GLRX5, GLS, GLTP, GLUL, GLYR1, GMFB, GMPS, GNA13, GNAI2, GNAS, GNB1, GNG12, GNG5, GNL2, GNL3, GNS, GOLGA2, GOLGA4, GOLGB1, GOLIM4, GOLPH3, GON7, GORASP2, GOSR1, GOSR2, GOT1, GOT2, GPATCH4, GPATCH8, GPC1, GPD2, GPI, GPKOW, GPRC5A, GPS1, GPX1, GPX8, GRB2, GRHPR, GRIPAP1, GRPEL1, GRSF1, GRWD1, GSN, GSPT1, GSR, GSS, GSTK1, GSTM3, GSTO1, GSTP1, GTF2A1, GTF2F1, GTF2F2, GTF2I, GTF3C3, GTF3C5, GTPBP4, GYG1, H1-0, H1-1, H1-10, H1-3, H1-4, H1-5, H2AC21, H2AC6, H2AX, H2BC13, H2BC26, H3-4, H4C1, HADH, HADHA, HADHB, HARS1, HAT1, HAUS1, HBS1L, HCCS, HCFC1, HDAC1, HDAC2, HDDC2, HDGF, HDGFL2, HDLBP, HEATR1, HELLS, HEXA, HEXB, HEXIM1, HGS, HIBADH, HIBCH, HIGD1A, HIGD2A, HINT1, HINT2, HK1, HLA-A, HLA-B, HLA-C, HLA-G, HLTF, HM13, HMGA1, HMGB2, HMGB3, HMGN1, HMGN2, HMGN3, HMGN4, HMGN5, HMGXB4, HMOX2, HNRNPA0, HNRNPA2B1, HNRNPA3, HNRNPAB, HNRNPC, HNRNPD, HNRNPDL, HNRNPF, HNRNPH1, HNRNPH2, HNRNPH3, HNRNPK, HNRNPL, HNRNPM, HNRNPR, HNRNPU, HNRNPUL1, HP1BP3, HPRT1, HSBP1, HSD17B10, HSD17B4, HSDL2, HSP90AA1, HSP90AB1, HSP90B1, HSPA14, HSPA1A, HSPA4, HSPA4L, HSPA5, HSPA6, HSPA8, HSPA9, HSPB1, HSPBP1, HSPD1, HSPE1, HSPH1, HTATSF1, HTRA1, HUWE1, HYOU1, HYPK, IARS1, IARS2, IDE, IDH1, IDH2, IDH3A, IDH3B, IDUA, IFI35, IFITM2, IFITM3, IGF2BP1, IGF2BP3, IGF2R, IK, IKBIP, ILF2, ILF3, ILK, ILKAP, IMMT, IMPA1, IMPDH1, IMPDH2, INF2, INPPL1, INTS3, IPO4, IPO5, IPO7, IPO8, IPO9, IQGAP1, IRF2BP2, IST1, ISY1, ITGA5, ITGA6, ITGAV, ITGB1, ITGB6, ITPA, ITPR1, ITPR3, ITPRID2, IVL, IWS1, JPT1, JUNB, JUP, KARS1, KCTD12, KGD4, KHDRBS1, KHSRP, KIAA2012, KIF11, KIF14, KIF15, KIF23, KIF2A, KIF5A, KIF5B, KLC1, KLC2, KNOP1, KPNA2, KPNA3, KPNA4, KPNA6, KPNB1, KRR1, KRT17, KRT18, KRT6B, KTN1, KYNU, L1CAM, LAMB1, LAMC1, LAMP1, LAMTOR1, LAMTOR5, LANCL1, LAP3, LARP1, LARP4, LARP7, LARS1, LAS1L, LASP1, LBR, LCN2, LDHA, LDHB, LEMD3, LETM1, LGALS1, LGALS3, LGALS7, LGMN, LIMA1, LIMCH1, LIMS1, LLPH, LMAN1, LMAN2, LMNA, LMNB1, LMNB2, LMO7, LNPEP, LONP1, LPL, LPP, LRBA, LRPAP1, LRPPRC, LRRC47, LRRC59, LRRFIP1, LRRFIP2, LSM1, LSM12, LSM14A, LSM5, LTA4H, LTV1, LUC7L, LUC7L2, LUC7L3, LUZP1, LYAR, LYPLA2, LYRM7, LZIC, LZTFL1, M6PR, MACF1, MACO1, MACROD1, MACROH2A1, MAD1L1, MAGED2, MAK16, MANF, MAP1B, MAP2K1, MAP2K2, MAP4, MAP4K4, MAP7, MAP7D1, MAPK1, MAPK1IP1L, MAPRE1, MAPRE2, MARCKS, MARCKSL1, MAT2A, MAT2B, MATR3, MBD2, MBD3, MBNL1, MCAM, MCCC1, MCFD2, MCM2, MCM3, MCM3AP, MCM4, MCM5, MCM6, MCM7, MCMBP, MDC1, MDH1, MDH2, MEAF6, MED19, MEIS1, MESD, METAP2, MFAP1, MFF, MGME1, MGST1, MIF, MISP, MKI67, MKKS, MLF2, MLLT11, MMGT1, MOGS, MORF4L2, MOV10, MPDU1, MPHOSPH10, MPHOSPH8, MPI, MPRIP, MPST, MRC2, MRE11, MRFAP1, MRGBP, MRI1, MRPL1, MRPL11, MRPL12, MRPL14, MRPL15, MRPL19, MRPL2, MRPL24, MRPL28, MRPL3, MRPL40, MRPL41, MRPL45, MRPL46, MRPL47, MRPL48, MRPL49, MRPL50, MRPS22, MRPS23, MRPS27, MRPS31, MRPS34, MRPS35, MRPS5, MRPS7, MRRF, MRTO4, MSH2, MSH6, MSI2, MSN, MT-ATP8, MT-CO2, MTA1, MTA2, MTAP, MTCH2, MTDH, MTHFD1, MTHFD1L, MTHFD2, MTOR, MTPAP, MTPN, MTREX, MTRR, MTX1, MVP, MYADM, MYBBP1A, MYH10, MYH11, MYH14, MYH9, MYL11, MYL6, MYL6B, MYL9, MYO18A, MYO1B, MYO1C, MYO1E, MYO1G, MYO5A, MYO5C, MYO6, MYOF, NAA10, NAA15, NAA50, NABP2, NACA, NACA2, NAE1, NAF1, NAMPT, NANS, NAP1L1, NAP1L4, NAPA, NARS1, NASP, NAT10, NAXE, NCAPD2, NCAPG, NCAPG2, NCAPH, NCBP1, NCBP2, NCEH1, NCKAP1, NCOA5, NCOR2, NDRG1, NDRG3, NDUFA10, NDUFA12, NDUFA8, NDUFAB1, NDUFAF2, NDUFAF4, NDUFB10, NDUFB11, NDUFB5, NDUFB6, NDUFS1, NDUFS3, NDUFS6, NDUFS8, NDUFV2, NELFB, NELFE, NEMF, NENF, NES, NFU1, NGDN, NHERF1, NHERF2, NHP2, NIBAN2, NIF3L1, NIFK, NINL, NIP7, NIPBL, NIT2, NKAP, NKAPD1, NKRF, NKTR, NLN, NME1, NMT1, NNMT, NNT, NOC2L, NOC3L, NOL11, NOL9, NOLC1, NONO, NOP10, NOP14, NOP16, NOP2, NOP53, NOP56, NOP58, NOSIP, NOSTRIN, NPC1, NPC2, NPEPPS, NPLOC4, NPM1, NPM3, NQO1, NQO2, NR3C1, NRDC, NSA2, NSDHL, NSF, NSFL1C, NSUN2, NT5C3A, NT5DC1, NTMT1, NUBP2, NUCB1, NUCKS1, NUCLEOLIN, NUDC, NUDCD1, NUDCD2, NUDT16L1, NUDT21, NUDT5, NUFIP2, NUMA1, NUP107, NUP133, NUP153, NUP155, NUP205, NUP210, NUP214, NUP35, NUP50, NUP62, NUP85, NUP93, NUP98, NUTF2, NXF1, OAT, OCIAD1, OGA, OGDH, OGFR, OGT, OLA1, OPA1, OPTN, OSBPL8, OTUB1, OTUD6B, OXCT1, OXSR1, P3H1, P3H3, P4HB, PA2G4, PAAF1, PABPC4, PABPN1, PACSIN2, PACSIN3, PAF1, PAFAH1B1, PAFAH1B2, PAFAH1B3, PAICS, PAIP1, PAK1IP1, PAK2, PALLD, PALM2AKAP2, PAPOLA, PAPSS1, PAPSS2, PARK7, PARN, PARP1, PARP12, PARVA, PAWR, PBK, PBRM1, PBXIP1, PC, PCBP1, PCBP2, PCID2, PCMT1, PCNA, PCNP, PCYT1A, PDAP1, PDCD10, PDCD11, PDCD4, PDCD5, PDCD6, PDCD6IP, PDCL3, PDE12, PDE3A, PDE4D, PDHA1, PDHB, PDHX, PDIA3, PDIA4, PDIA6, PDLIM1, PDLIM5, PDLIM7, PDS5B, PDXDC1, PDXK, PEA15, PEBP1, PELP1, PEPD, PES1, PEX19, PFAS, PFDN1, PFDN2, PFDN4, PFDN5, PFDN6, PFKL, PFKM, PFKP, PFN1, PFN2, PGAM5, PGD, PGK1, PGLS, PGM1, PGM2, PGM3, PGP, PGRMC1, PGRMC2, PHB1, PHB2, PHC3, PHF10, PHF2, PHF5A, PHF6, PHGDH, PHIP, PHPT1, PICALM, PIH1D1, PIK3C3, PIN1, PIP, PIP4K2C, PIP5K1A, PIR, PITPNA, PITPNB, PKN2, PLA2G4A, PLAA, PLEC, PLEKHA5, PLIN3, PLK1, PLOD1, PLOD2, PLOD3, PLP2, PLRG1, PLS3, PLXNB2, PMM2, PMPCA, PMPCB, PMVK, PNKD, PNKP, PNN, PNP, PNPO, PNPT1, PODXL, POF1B, POFUT1, POGLUT3, POGZ, POLA1, POLD1, POLDIP2, POLDIP3, POLE3, POLR1A, POLR1C, POLR1D, POLR1E, POLR1F, POLR1G, POLR2B, POLR2E, POLR2H, POLR2I, PON2, POP1, POR, PPA1, PPA2, PPAN, PPIA, PPIB, PPID, PPIE, PPIF, PPIG, PPIL3, PPL, PPM1G, PPME1, PPP1CA, PPP1CB, PPP1CC, PPP1R12A, PPP1R13L, PPP1R14B, PPP1R18, PPP1R7, PPP1R8, PPP2R1A, PPP2R1B, PPP2R2A, PPP2R5D, PPP4C, PPP4R2, PPP6R1, PPP6R3, PQBP1, PRAF2, PRC1, PRDX1, PRDX2, PRDX3, PRDX4, PRDX5, PRDX6, PREP, PRIM2, PRKAR1A, PRKAR2A, PRKCA, PRKCI, PRKCSH, PRKDC, PRMT1, PRMT5, PROCR, PRP4K, PRPF19, PRPF3, PRPF31, PRPF38B, PRPF4, PRPF40A, PRPF6, PRPF8, PRPS2, PRPSAP1, PRPSAP2, PRRC1, PRRC2C, PSAP, PSAT1, PSIP1, PSMA1, PSMA2, PSMA3, PSMA4, PSMA5, PSMA6, PSMB1, PSMB2, PSMB3, PSMB5, PSMB7, PSMC1, PSMC2, PSMC3, PSMC4, PSMC5, PSMC6, PSMD1, PSMD10, PSMD11, PSMD12, PSMD13, PSMD2, PSMD3, PSMD4, PSMD5, PSMD6, PSMD7, PSMD8, PSMD9, PSME1, PSME2, PSME3, PSMG1, PSPC1, PTBP1, PTCD3, PTGES2, PTGES3, PTGR1, PTGS2, PTMA, PTMS, PTPN23, PTRH2, PTRHD1, PUF60, PUM3, PURB, PXN, PXYLP1, PYCR1, PYCR2, PYGB, PYGL, PYM1, QDPR, QSOX2, RAB10, RAB14, RAB1A, RAB21, RAB2A, RAB31, RAB32, RAB34, RAB35, RAB5A, RAB5C, RAB7A, RAB8A, RAB9A, RABEP1, RABGAP1, RABL6, RACGAP1, RACK1, RAD1, RAD21, RAD23A, RAD23B, RAD50, RAE1, RAI14, RALA, RALY, RAN, RANBP1, RANBP2, RANBP3, RANGAP1, RAP1A, RAP1B, RARS1, RAVER1, RBBP4, RBBP5, RBBP6, RBBP7, RBM10, RBM12, RBM12B, RBM14, RBM15, RBM17, RBM25, RBM27, RBM28, RBM3, RBM34, RBM8A, RBX1, RCC1, RCC2, RCN1, RCN2, RDH11, RDX, RECQL, REEP5, REXO4, RFC1, RFC2, RFC3, RFC4, RFC5, RHEB, RHOA, RHOB, RHOC, RHOG, RIF1, RIMOC1, RIOK1, RIOX1, RMDN3, RNASEH2C, RNF40, RNH1, RNPEP, RNPS1, RO60, ROCK2, RPA1, RPA2, RPA3, RPAP3, RPF1, RPF2, RPL10A, RPL11, RPL12, RPL13, RPL13A, RPL14, RPL15, RPL17, RPL18, RPL18A, RPL19, RPL21, RPL22, RPL23, RPL23A, RPL24, RPL27, RPL27A, RPL28, RPL29, RPL3, RPL30, RPL31, RPL32, RPL34, RPL35, RPL35A, RPL36, RPL36AL, RPL37, RPL37A, RPL38, RPL3L, RPL4, RPL5, RPL6, RPL7, RPL7A, RPL7L1, RPL8, RPL9, RPLP1, RPLP2, RPN1, RPN2, RPRD1A, RPRD1B, RPRD2, RPS11, RPS12, RPS13, RPS14, RPS15, RPS15A, RPS16, RPS18, RPS19, RPS19BP1, RPS2, RPS20, RPS21, RPS23, RPS24, RPS25, RPS27, RPS27A, RPS27L, RPS28, RPS29, RPS3, RPS3A, RPS4X, RPS5, RPS6, RPS6KA3, RPS7, RPS8, RPS9, RRBP1, RRM1, RRM2, RRP1, RRP12, RRP15, RRP1B, RRP7A, RRP8, RRS1, RSBN1L, RSF1, RSL1D1, RSL24D1, RSRC1, RSU1, RTCB, RTF1, RTN4, RTRAF, RUVBL1, RUVBL2, S100A10, S100A11, S100A13, S100A14, S100A16, S100A2, S100A4, S100A6, S100A7, S100A8, S100A9, SAE1, SAFB, SAFB2, SAMM50, SAP130, SAP30BP, SAR1A, SART1, SART3, SBDS, SCAF11, SCAMP1, SCAMP2, SCAMP3, SCARB1, SCD, SCFD1, SCP2, SCPEP1, SCRIB, SCRN1, SCYL1, SDCBP, SDF4, SDHA, SDHAF2, SDHB, SEC13, SEC16A, SEC22B, SEC23A, SEC23IP, SEC24B, SEC24C, SEC24D, SEC31A, SEC61B, SEC61G, SEC62, SEC63, SEH1L, SEL1L, SELENOI, SEMG1, SEMG2, SENP3, SERBP1, SERF2, SERPINB5, SERPINB6, SERPINH1, SF1, SF3A1, SF3A2, SF3A3, SF3B1, SF3B2, SF3B3, SF3B4, SF3B5, SF3B6, SFN, SFPQ, SFXN1, SFXN3, SGPL1, SGTA, SH2D4A, SH3BGRL, SH3BGRL2, SH3BGRL3, SH3GL1, SH3GLB1, SH3PXD2B, SHC1, SHCBP1, SHMT2, SHTN1, SKIC3, SKP1, SLC12A7, SLC16A1, SLC16A3, SLC16A7, SLC1A5, SLC25A11, SLC25A12, SLC25A13, SLC25A24, SLC25A3, SLC25A4, SLC25A5, SLC25A6, SLC29A1, SLC2A1, SLC38A2, SLC38A5, SLC39A10, SLC39A6, SLC39A7, SLC3A2, SLC7A1, SLC7A5, SLIRP, SLK, SLTM, SMAD4, SMARCA1, SMARCA2, SMARCA4, SMARCA5, SMARCC1, SMARCC2, SMARCE1, SMC1A, SMC2, SMC3, SMC4, SMCHD1, SMIM12, SMNDC1, SMPD4, SMS, SMU1, SNAP23, SNAP29, SNCA, SNCG, SND1, SNRNP200, SNRNP40, SNRNP70, SNRPA, SNRPA1, SNRPB2, SNRPD1, SNRPD2, SNRPE, SNRPF, SNU13, SNW1, SNX1, SNX12, SNX3, SNX5, SNX6, SOAT1, SOD1, SOD2, SON, SORBS2, SORD, SP1, SPAG7, SPAG9, SPART, SPATS2, SPATS2L, SPC24, SPC25, SPCS1, SPCS2, SPDL1, SPECC1, SPG21, SPR, SPTAN1, SPTBN1, SPTBN2, SPTLC1, SQSTM1, SREK1, SREK1IP1, SRI, SRM, SRP14, SRP19, SRP54, SRP68, SRP72, SRP9, SRPK1, SRPK2, SRPRA, SRPRB, SRRM1, SRRM2, SRRT, SRSF1, SRSF10, SRSF11, SRSF2, SRSF3, SRSF5, SRSF6, SRSF7, SRSF9, SSB, SSBP1, SSR1, SSR3, SSR4, SSRP1, STAM, STAT1, STAT3, STATH, STEAP3, STIP1, STK24, STK26, STMN1, STMN2, STOM, STOML2, STRAP, STT3A, STT3B, STUB1, STX6, SUB1, SUCLA2, SUCLG1, SUCLG2, SUGT1, SUMO1, SUN2, SUPT16H, SUPT5H, SUPT6H, SURF4, SURF6, SWAP70, SYAP1, SYMPK, SYNCRIP, SYNJ2BP, SYNPO, TAF10, TAF15, TAF3, TAF4, TAF5, TAF6, TAGLN, TAGLN2, TALDO1, TARDBP, TARS1, TATDN1, TAX1BP3, TBC1D10B, TBC1D2, TBC1D4, TBCA, TBCB, TBCE, TBL1XR1, TBL2, TBL3, TCEA1, TCERG1, TCOF1, TCP1, TECR, TES, TFAM, TFB2M, TFG, TFRC, TGM2, THBS1, THEM6, THOC1, THOC2, THOC3, THOC6, THOP1, THRAP3, THUMPD1, TIA1, TIAL1, TIMCC, TIMM13, TIMM44, TIMM50, TIMM8A, TIMM8B, TIPRL, TJP1, TKT, TLE3, TLN1, TM9SF3, TM9SF4, TMED10, TMED2, TMED4, TMED5, TMED9, TMEM109, TMEM165, TMEM214, TMEM256, TMEM263, TMEM43, TMOD3, TMPO, TMSB4X, TMX1, TMX3, TNPO1, TNS4, TOMM20, TOMM22, TOMM34, TOMM40, TOMM6, TOMM70, TOP2A, TOP2B, TOR1AIP1, TP53BP1, TP53I3, TPD52, TPD52L2, TPI1, TPM1, TPM4, TPP2, TPR, TPT1, TPX2, TRA2A, TRA2B, TRAM1, TRAP1, TREX1, TRIAP1, TRIM16, TRIM25, TRIM28, TRIM32, TRIO, TRIP12, TRIP13, TRIP6, TRIR, TRMT1, TRMT10C, TRMT112, TRNT1, TSC22D1, TSFM, TSG101, TSLIG3A, TSLIG3B, TSN, TSPYL1, TSR1, TTF1, TTI2, TTLL12, TTN, TUBA1B, TUBA1C, TUBA4A, TUBB2A, TUBB3, TUBB4A, TUBB4B, TUBB6, TUBB8, TUFM, TWF1, TWF2, TXN, TXN2, TXNDC12, TXNDC5, TXNDC9, TXNL1, TXNRD1, TYMS, U2AF1, U2AF2, U2SURP, UAP1, UBA1, UBA2, UBA3, UBA5, UBA52, UBA6, UBAP2, UBAP2L, UBE2I, UBE2K, UBE2L3, UBE2M, UBE2O, UBE2V1, UBE2V2, UBE4B, UBFD1, UBL7, UBLCP1, UBQLN1, UBQLN2, UBQLN4, UBR4, UBR5, UBTF, UBXN1, UBXN7, UCHL3, UCHL5, UFC1, UFD1, UFL1, UFM1, UGDH, UGGT1, UGP2, UHRF1, UNC45A, UPF1, UPF3B, UQCR10, UQCRB, UQCRC1, UQCRC2, UQCRH, USO1, USP10, USP11, USP14, USP16, USP36, USP42, USP5, USP7, UTP14A, UTP18, UTP20, UTP23, UTP3, UTRN, VAMP3, VAMP8, VANGL1, VAPA, VAPB, VARS1, VASP, VAT1, VBP1, VCL, VCP, VDAC1, VDAC2, VDAC3, VIM, VIRMA, VKORC1, VPS28, VPS4B, VRK1, VTA1, WARS1, WASL, WBP11, WDFY3, WDHD1, WDR1, WDR12, WDR3, WDR33, WDR36, WDR43, WDR44, WDR46, WDR5, WDR70, WIPF1, XPC, XPNPEP1, XPO1, XPOT, XRCC4, XRCC5, XRCC6, XRN2, YAP1, YARS1, YARS2, YBX1, YBX3, YIF1A, YIPF2, YIPF5, YKT6, YME1L1, YTHDC1, YTHDF2, YTHDF3, YWHAB, YWHAE, YWHAG, YWHAH, YWHAQ, YWHAZ, ZBTB11, ZBTB16, ZC3H11A, ZC3H13, ZC3H14, ZC3H15, ZC3H18, ZC3H4, ZC3HAV1, ZCCHC17, ZFR, ZFYVE1, ZMPSTE24, ZNF106, ZNF207, ZNF277, ZNF281, ZNF326, ZNF384, ZNF622, ZNF638, ZNF800, ZNRD2, ZRANB2, ZW10, ZYX

Column: 41467_2026_71551_MOESM4_ESM.xlsx-Supplementary_Fig_3-min
Genes (52): RPL10A, RPL11, RPL12, RPL13, RPL13A, RPL14, RPL15, RPL17, RPL18, RPL18A, RPL19, RPL21, RPL22, RPL23, RPL27, RPL27A, RPL28, RPL3, RPL30, RPL31, RPL35, RPL35A, RPL36, RPL37A, RPL38, RPL5, RPL7, RPL7A, RPL7L1, RPL9, RPS11, RPS12, RPS13, RPS14, RPS16, RPS18, RPS19, RPS2, RPS20, RPS21, RPS23, RPS25, RPS27, RPS27L, RPS28, RPS3, RPS3A, RPS4X, RPS5, RPS6, RPS7, RPS9

Column: 41467_2026_71551_MOESM4_ESM.xlsx-Supplementary_Fig_3k-Gene_names
Genes (1019): AAK1, AARS1, AATF, ABCE1, ABCF1, ABI1, ACAA2, ACACA, ACADL, ACADM, ACADS, ACAT2, ACBD3, ACIN1, ACLY, ACO2, ACOT7, ACSL4, ACTB, ACTBL2, ACTG1, ACTN1, ACTN4, ACTR2, ACTR3, ADH5, ADNP, ADSL, AHCY, AHNAK, AIFM1, AIMP1, AK2, AKR1A1, AKR1B1, ALB, ALDH18A1, ALDH1L2, ALDH2, ALDOA, ALDOC, ALYREF, ANKFY1, ANKRD44, ANP32E, ANXA1, ANXA3, ANXA4, ANXA5, ANXA6, AP2A1, AP2A2, AP2B1, AP2M1, APEX1, API5, ARCN1, ARG1, ARGLU1, ARHGAP1, ARHGDIA, ARHGDIB, ARPC1A, ARPC1B, ARPC2, ARPC3, ARPC5, ARPC5L, ASPRV1, ASS1, ATIC, ATL3, ATP2A2, ATP5F1A, ATP5F1B, ATP5F1C, ATP5PO, ATP6V1A, ATP6V1B2, ATXN2L, AUP1, AZGP1, BAG6, BANF1, BAZ1B, BCAP31, BCAS2, BCLAF1, BDNF, BGN, BIN1, BLMH, BLVRB, BRMS1, BTBD7, BTF3, BTF3L4, BUB3, BZW1, BZW2, C19orf18, C19orf44, CA4, CACYBP, CADPS2, CALCB, CALD1, CALML3, CALML5, CALR, CALU, CAMK2D, CAND1, CANX, CAP1, CAPG, CAPNS1, CAPRIN1, CAPZA1, CAPZA2, CAPZB, CASP14, CAT, CAVIN1, CAVIN2, CBX1, CBX3, CBX5, CCDC102B, CCND2, CCT2, CCT3, CCT4, CCT5, CCT6A, CCT6B, CCT7, CCT8, CD1D, CDC37, CDC42, CDC42BPB, CDC5L, CDK5RAP1, CDSN, CDV3, CELF1, CELF2, CENPF, CFL1, CFL2, CGGBP1, CHD1L, CHMP4B, CHTOP, CKAP4, CLIC1, CLIC4, CLINT1, CLTB, CLTC, CMPK1, CNBP, CNDP2, CNN2, CNN3, CNPY2, COL1A1, COL3A1, COPA, COPB1, COPB2, COPG1, COPS3, COPS4, COPS5, COPZ1, CORO1C, COTL1, COX5A, CPNE1, CPSF2, CPSF6, CRABP1, CRAMP1, CRKL, CRYAB, CS, CSDE1, CSE1L, CSNK1A1, CSRP1, CSTA, CSTF1, CTNNA1, CTNNB1, CTNND1, CTPS1, CTSD, CTSV, CTTN, CUL3, CYB5A, CYCS, CYP26A1, CYP4V2, DAG1, DAP, DARS1, DAZAP1, DBN1, DBNL, DCD, DCLK1, DCTN2, DDAH2, DDB1, DDX1, DDX17, DDX21, DDX39A, DDX42, DDX5, DHX15, DHX9, DLD, DNAJA1, DNAJA2, DNAJB11, DNAJC3, DNAJC7, DNM1L, DPY30, DPYSL2, DPYSL3, DRG2, DSC1, DSG1, DSP, DSTN, DYNC1H1, DYNC1I2, DYNLT1, EBNA1BP2, ECHS1, ECI2, ECM1, EDF1, EEF1B2, EEF1D, EEF1G, EEF2, EFTUD2, EHD1, EIF2S1, EIF3A, EIF3B, EIF3D, EIF3E, EIF3F, EIF3G, EIF3H, EIF3I, EIF3J, EIF3K, EIF3L, EIF3M, EIF4A1, EIF4A3, EIF4B, EIF4E, EIF4G2, EIF4H, EIF5B, ELAVL1, ELOB, ELOC, ENO1, ENO3, EPB41L2, EPB41L3, EPN2, EPRS1, EPS15, ERGIC1, ERH, ERLIN1, ERLIN2, ERO1A, ERP44, ESF1, ETF1, ETFA, ETFB, ETHE1, EWSR1, EZR, FABP5, FAM107B, FAM114A1, FAM114A2, FAM167B, FAR1, FARSA, FASN, FAU, FBL, FH, FHL2, FKBP1A, FKBP3, FKBP4, FKBP8, FKBP9, FLG, FLG2, FLNA, FLNB, FLNC, FLOT2, FMR1, FN1, FSCN1, FSIP2, FTH1, FUBP1, FUS, FXR1, G2E3, G3BP1, G3BP2, G6PD, GADD45GIP1, GANAB, GAPDH, GCN1, GDI1, GDI2, GLIPR2, GLO1, GLRX3, GLS, GM2A, GMFB, GMPS, GNB1, GNB2, GNS, GOLIM4, GOT2, GPAT4, GPBP1, GPD2, GRPEL1, GSN, GSR, GSTO1, GTF2F2, GYG1, GYG2, GYS1, H1-0, H1-2, H1-5, H2AC4, H3-4, H3-7, H4C1, HADH, HCFC1, HDGF, HDLBP, HIBADH, HINT1, HK2, HMGA1, HMGB2, HMOX1, HNRNPA0, HNRNPA2B1, HNRNPA3, HNRNPAB, HNRNPC, HNRNPD, HNRNPDL, HNRNPF, HNRNPH1, HNRNPH2, HNRNPK, HNRNPL, HNRNPM, HNRNPR, HNRNPU, HP1BP3, HPX, HRNR, HSP90AA1, HSP90AB1, HSP90B1, HSPA1A, HSPA2, HSPA4, HSPA5, HSPA8, HSPA9, HSPB1, HSPB8, HSPD1, HSPG2, HSPH1, HYOU1, IDE, IDH1, IDH2, IDH3A, IDH3B, IDH3G, IGF2BP1, IGF2BP2, IGF2BP3, IKBKG, ILF2, IMMT, IMPA1, IMPDH2, IPO5, IPO7, IQGAP1, ITGB1, IVD, IVL, JUP, KARS1, KCTD1, KHDRBS1, KHDRBS3, KHSRP, KIF27, KLHDC8A, KPLCE, KPNA4, KPNB1, KPRP, KRT1, KRT10, KRT14, KRT16, KRT17, KRT18, KRT19, KRT2, KRT4, KRT5, KRT6A, KRT6B, KRT6C, KRT75, KRT76, KRT77, KRT78, KRT79, KRT8, KRT80, KRT9, KTN1, LAMB1, LAMP1, LAMTOR3, LAP3, LARS2, LASP1, LCLAT1, LCN2, LDHA, LDHB, LGALS1, LGALS3, LGALS7, LIMA1, LIN7C, LMAN2, LMNA, LMNB1, LONP1, LPCAT2, LRPPRC, LRRC34, LRRC59, LRRC9, LSM12, LSM2, LSM4, LSM6, LSM8, LTA4H, LTF, LUC7L3, LYZ, MACROH2A1, MAK16, MANF, MAP1B, MAP3K12, MAP4, MARCKSL1, MAT2A, MAT2B, MATR3, MBNL1, MCM2, MCM3, MCM4, MCM6, MDH1, MDH2, MFAP1, MIF, MLEC, MPP1, MPRIP, MSH6, MSI2, MSN, MSRB3, MT-ATP6, MTAP, MTCH2, MTDH, MTHFD1, MTHFD1L, MUCL1, MVP, MYCBP2, MYH10, MYH14, MYH15, MYH9, MYL6, MYO1C, MYOF, NAA15, NACA, NANS, NAP1L1, NASP, NDUFAB1, NIP7, NIPSNAP2, NME1, NNT, NOLC1, NONO, NOP10, NOP56, NOP58, NPC1, NPM1, NSF, NSFL1C, NUCB1, NUCLEOLIN, NUDT21, NUMA1, NUP62, NUTF2, OAT, OGA, OLA1, OPA1, OSTF1, OTUB1, OXCT1, OXSR1, P4HA1, P4HA2, P4HB, PA2G4, PABPC4, PACSIN2, PACSIN3, PAFAH1B1, PAICS, PAK2, PAK3, PAPSS1, PARP1, PARS2, PARVA, PCBP1, PCBP2, PCCA, PCNA, PCNP, PDAP1, PDCD5, PDCD6IP, PDE4C, PDHB, PDIA3, PDIA4, PDIA6, PDLIM1, PDLIM5, PEA15, PEBP1, PES1, PFDN2, PFDN5, PFKL, PFN1, PFN2, PGD, PGK1, PGM1, PGM2, PGPEP1, PGRMC1, PGRMC2, PHB1, PHB2, PHF5A, PHGDH, PICALM, PIP, PITPNA, PKM, PLBD2, PLEC, PLIN2, PLIN4, PLS3, PNN, POF1B, POLR2B, POLR2E, POMK, POR, POTEF, PPA1, PPIA, PPIB, PPIC, PPIF, PPP1R12A, PPP1R12B, PPP2CA, PPP2R1A, PRDX1, PRDX2, PRDX3, PRDX4, PRDX6, PREP, PRKAR2A, PRMT1, PRP4K, PRPF19, PRPF40A, PRPF8, PRPS2, PRPSAP1, PRSS23, PSAP, PSAT1, PSIP1, PSMA1, PSMA2, PSMA3, PSMA4, PSMA5, PSMA6, PSMA7, PSMB4, PSMB5, PSMC1, PSMC2, PSMC3, PSMC4, PSMC5, PSMC6, PSMD1, PSMD11, PSMD12, PSMD13, PSMD14, PSMD2, PSMD6, PSMD7, PSMD8, PSME1, PSME2, PTBP1, PTBP3, PTGES3, PTMA, PTPN11, PTPRZ1, QDPR, RAB10, RAB14, RAB18, RAB1A, RAB2A, RAB31, RAB5B, RAB5C, RAB7A, RAD21, RAI14, RAN, RANBP1, RANGAP1, RAP1GDS1, RARS1, RBBP4, RBBP7, RBM14, RBM25, RBM3, RBM8A, RBP1, RBX1, RCC2, RDX, RHOG, RNPS1, RPL10A, RPL11, RPL12, RPL13, RPL14, RPL15, RPL17, RPL18, RPL18A, RPL19, RPL21, RPL22, RPL23, RPL23A, RPL24, RPL27, RPL27A, RPL28, RPL29, RPL3, RPL30, RPL31, RPL32, RPL34, RPL35, RPL35A, RPL36, RPL37A, RPL38, RPL4, RPL5, RPL6, RPL7, RPL7A, RPL8, RPL9, RPLP1, RPLP2, RPN1, RPN2, RPS11, RPS12, RPS13, RPS14, RPS15, RPS15A, RPS16, RPS18, RPS19, RPS2, RPS20, RPS21, RPS23, RPS24, RPS25, RPS26, RPS27L, RPS28, RPS29, RPS3, RPS3A, RPS4X, RPS5, RPS6, RPS6KA1, RPS6KA3, RPS7, RPS8, RPS9, RPSA, RPSA2, RPUSD2, RRAS2, RRBP1, RRP9, RSU1, RTCB, RTL9, RTN3, RTN4, RTRAF, RUVBL1, RUVBL2, S100A11, S100A4, S100A6, S100A8, S100A9, S100P, SACK1G, SBDS, SBSN, SCAMP3, SCEL, SCP2, SCPEP1, SDF2, SDHA, SDHB, SEC22B, SEC23A, SEC31A, SEC61B, SEC62, SEMG1, SEMG2, SERBP1, SERPINH1, SET, SF1, SF3A1, SF3A2, SF3A3, SF3B1, SF3B2, SF3B3, SF3B4, SF3B5, SFPQ, SH3BGRL, SH3BGRL3, SHMT2, SHTN1, SLC17A6, SLC25A11, SLC25A3, SLC9A8, SMC2, SMC3, SND1, SNRNP200, SNRNP70, SNRPA1, SNRPB2, SNRPC, SNRPD1, SNRPD2, SNRPD3, SNRPE, SNRPF, SNU13, SNW1, SNX18, SNX4, SNX6, SNX9, SPARC, SPART, SPEG, SPTAN1, SPTBN1, SQSTM1, SRGN, SRP54, SRP72, SRPRA, SRPRB, SRRM1, SRSF1, SRSF2, SRSF3, SRSF5, SRSF6, SSBP4, STIP1, STMN1, STMN2, STRAP, STX10, SUB1, SUCLG1, SUCLG2, SUPT16H, SWAP70, SYNCRIP, TAF15, TAF5, TAGLN2, TALDO1, TAOK3, TARDBP, TCEA1, TCEA3, TCERG1, TCP1, TDRD12, TF, TGM1, TGM3, THOC7, THRAP3, TIMM13, TIMM8B, TIPRL, TKT, TLN1, TM9SF3, TMC3, TMED10, TMED9, TMPO, TMSB10, TMSB4X, TOMM70, TOP1, TPD52L2, TPI1, TPK1, TPM1, TPM2, TPM3, TPM4, TPP2, TPR, TPT1, TRAP1, TRIM28, TRIOBP, TRNT1, TSR1, TTN, TUBB, TUBB3, TUBB6, TUBB8, TUFM, TUFT1, TWF1, TXLNA, TXN, TXN2, TXNDC12, TXNDC5, TXNL1, TXNRD1, U2AF2, UAP1L1, UBA1, UBE2I, UBE2L3, UBE2V2, UBTF, UBXN1, UCHL3, UCHL5, UFD1, UGDH, UGGT1, UGP2, UNC80, UPF1, UQCRC1, USO1, USP15, USP5, USP7, USP9X, UTRN, VAPA, VAPB, VARS1, VAT1, VBP1, VCAM1, VCL, VCP, VDAC1, VDAC2, VDAC3, VIM, VPS13C, VPS35, WARS1, WASF1, WDR1, WDR12, WDR5, XIAP, XIRP2, XPNPEP1, XPO1, XRN2, YARS1, YTHDF2, YWHAB, YWHAE, YWHAG, YWHAH, YWHAQ, YWHAZ, ZBTB26, ZCCHC2, ZNF207
